Paper: PMC10345040
Source: Rummagene, which extracts columns of genes from supplementary tables. Genes are given as human symbols even where the study used another organism, and not in the table's order.

Column: 11356_2023_Article_28057.pdf-4-Gene
Genes (6): ABCB1, GAPDH, CHUK, MVP, HSPA1A, MT-CO1
